Paper: PMC13544303
Source: Rummagene, which extracts columns of genes from supplementary tables. Genes are given as human symbols even where the study used another organism, and not in the table's order.

Column: mmc1.pdf-1-Ref_ID_1
Genes (33): TNPO2, TNPO1, XPO6, IPO9, RANBP3L, IPO4, KPNA1, IPO7, IPO5, KPNA6, KPNA3, RANBP17, RAN, XPO4, KPNB1, XPO1, IPO13, KPNA5, RANGAP1, RANBP1, RANBP10, TNPO3, RANGRF, XPOT, RANBP3, IPO11, KPNA4, RANBP9, RANBP2, IPO8, XPO5, XPO7, KPNA2
